Source: Rummagene, which extracts columns of genes from supplementary tables. Genes are given as human symbols even where the study used another organism, and not in the table's order.

Genes (41): SMN2, RNF17, AKAP1, ARID4B, TP53BP1, MORF4L1, PHF1, KDM4B, UHRF2, KAT8, PHF20, SMNDC1, UHRF1, TDRD3, FXR2, TDRKH, TDRD10, KDM4C, KAT5, MTF2, FXR1, ZGPAT, SMN1, TDRD5, ARID4A, LBR, TDRD1, KDM4A, SETDB1, PHF20L1, TDRD6, MSL3, TDRD15, SND1, TDRD9, TDRD7, TDRD12, SGF29, FMR1, STK31, PHF19
Column: v1.xml-Table_1-Gene

Paper: PMC4740244
